Paper: PMC12858401
Source: Rummagene, which extracts columns of genes from supplementary tables. Genes are given as human symbols even where the study used another organism, and not in the table's order.

Column: 41589_2025_2076_MOESM1_ESM.pdf-1-sgRNA_spacer_sequences
Genes (5): ARF6, EGFR, EPS15, RAB11A, SRC

Column: 41589_2025_2076_MOESM1_ESM.pdf-2-ARF6
Genes (9): AP1M1, CD44, CLPTM1, DNM1, ITGA2, RHEB, SCARB1, STAT3, TMED10
